Gene lists read by software from the paper's tables and supplementary files (Rummagene). Names were converted to human gene symbols, whatever the organism studied; row order is not kept.

Genes (34): ANK3, BANK1, BICDL1, BTG2, CXCR4, FAAH2, GZMK, HLA-DRB5, ICOS, IL7R, JUNB, KLF2, MT-ND2, MT1E, NELL2, NR4A2, NR4A3, PDE3B, PLCL1, RPL13A, RPL21, RPL23, RPL23A, RPL27, RPL27A, RPL31, RPL37A, RPL38, RPS11, RPS16, RPS20, RPS27, RPS29, ZNF331
Column: 41467_2025_68060_MOESM1_ESM.pdf-1-Gene

Genes (39): A2M, ADAM28, ATP1B3, BTG1, CASK, CD48, CDC42SE2, CNOT6L, DDX5, FOSB, FYN, GPR183, HLA-DQA2, HLA-E, ISG15, JUN, MT-ATP6, MT-ATP8, MT-CYB, MT-ND1, MT1F, MT1X, P2RY8, PGAP1, PIK3R1, PPP1R16B, PRMT9, RALGPS2, RPL3, RPL7, RPL9, RPLP2, SESN3, SMCHD1, SYNE2, TENT5C, TOMM7, VPS37B, YPEL5
Column: 41467_2025_68060_MOESM1_ESM.pdf-2-NOP53

Genes (39): ARID5B, BCL11B, BORCS5, CCL4L2, CD44, DENND4A, DLGAP1, DTHD1, ELL2, FCMR, GCC2, GPHN, HLA-A, IDS, IER5, IFI27, IGFBP5, INPP4B, MRPL1, MT-ND3, NAP1L1, PPP2R5C, PYHIN1, RASA3, RGS2, RNF19A, RPL15, RPL35, RPL37, RPS17, RPS18, RPS2, SRSF5, SSR4, STAT4, STK4, TAF4B, TIGIT, VOPP1
Column: 41467_2025_68060_MOESM1_ESM.pdf-3-RNF125

Genes (41): AKAP9, ALG13, AP3M2, ARHGAP15, B2M, BRAF, CCSER2, CD27, CD28, CD52, CDKN1B, CMTM8, EML4, FILIP1L, HIVEP2, HLA-C, IDI1, IVNS1ABP, KAT6A, KLF12, KLF6, LEF1, MT-CO3, MT2A, OXCT1, RASGEF1B, RGPD2, RPL10A, RPL13, RPL4, RPS6, SARAF, SIK2, SIK3, SLC35F1, SLC38A1, SOCS3, TC2N, TCF7, TPT1, TSC22D2
Column: 41467_2025_68060_MOESM1_ESM.pdf-4-IKZF2

Genes (42): ANKRD12, ARPC4, BTN3A2, CD24, CD96, CDC14A, CDK17, CHD2, CMSS1, CWF19L2, EIF4A2, ETS1, FAM177A1, FCRL1, GLCCI1, IRF1, JMY, LDHA, LEPROTL1, LTB, MAML2, MAN2A1, MCL1, MPHOSPH8, MT-ND5, P2RY10, RAD51B, RANBP2, RGCC, RPL36, RPS14, SEC61G, SPOCK2, ST8SIA1, SVIP, TMEM184C, TNFAIP3, UBA52, USP36, ZBTB1, ZBTB20, ZHX2
Column: 41467_2025_68060_MOESM1_ESM.pdf-5-DUSP2

Genes (42): ARHGEF3, ATP5F1B, ATP5MF, ATP5MK, ATP5PO, ATP6V0B, BLMH, CD38, CD8A, DAB2, DHRS3, ETS2, FANCA, FRY, GRB2, GRN, GSN, HES4, IGF1R, KLRD1, MS4A7, OSTF1, PARD3B, PBX3, PGAM1, PHPT1, POU2F2, PSME1, RNF130, SKP1, SNED1, SNX8, SPRED1, SYTL2, TCF4, THEMIS, TMSB10, TXNIP, UQCRH, VEGFA, WSB1, ZFP36
Column: 41467_2025_68060_MOESM1_ESM.pdf-6-PRDX6

Genes (40): APBA2, ARHGAP10, ATP5F1D, BACH2, BRK1, CAPZB, CRIM1, DLC1, DOCK4, EIF2B3, EPS8, GIPC2, GPX4, HLA-DMA, IFNGR2, JPT1, MAP1LC3B, MXD1, NAA38, NOP10, PALLD, PLEKHG2, PPA1, PPDPF, PSMA2, PTGES3, PTMS, QSOX1, RPS24, SEC14L1, SLBP, SLC43A2, SOD2, SYTL3, TMEM176B, TRIO, TSPO, TUBA1C, UCP2, VAMP5
Column: 41467_2025_68060_MOESM1_ESM.pdf-7-RBX1

Genes (41): ANTXR2, AUTS2, B4GALT5, C3, CALR, CCL4, CLTA, CORO1A, COX6B1, CRTAM, CTNNA1, CYSTM1, EEPD1, EVI5, FAM222B, FSTL1, GSTO1, HLA-DRA, HSBP1, HTRA1, IFITM1, IL6ST, IRAK3, MYBL1, PGLS, PSMB3, PSTPIP2, PTPRE, PTTG1, RBM6, RHOC, RPL12, S100A13, SAT1, SH3D19, SUMO2, TKT, TMEM176A, TNFAIP6, TTC28, ZNF438
Column: 41467_2025_68060_MOESM1_ESM.pdf-8-SPARCL1

Genes (42): ABCA1, ALOX5AP, ANP32A, ANXA5, AP2S1, AQP9, ARHGAP18, ARPC2, ASAP1, ATP5MG, BMP2K, C5AR1, CCDC88A, CD68, COX5A, COX8A, CPVL, CYBB, DYNLL1, ELOB, FXYD1, GNAQ, HSP90AB1, ITFG2, KIF13A, LY6E, MAFB, MEIS2, NFIB, NINJ1, PBX4, PGK1, PPIF, PRKCA, RBPJ, SBF2, SDK1, SLC25A17, STAG3, TIMP2, TIMP3, UBE2R2
Column: 41467_2025_68060_MOESM1_ESM.pdf-9-MCU

Genes (41): ANKRD28, ARPC3, ATG7, BLVRB, CLEC12A, COTL1, COX6A1, CREB5, CTSB, CUX1, CYRIB, DSTN, EIF4G3, EIF5A, FBN1, FN1, GADD45B, GIPC1, GPC6, GPX3, H1-3, HMGN1, IRAG2, ITGAX, MMP2, MRPS6, MYOF, NUMB, PARD3, PLCB1, PRSS23, PTK2, RAC1, RIN3, SERPINA1, SERPINB1, SNAP23, TCF7L2, TPM4, ZFAND3, ZNF609
Column: 41467_2025_68060_MOESM1_ESM.pdf-10-MKL1

Genes (39): ACSL1, ANXA2, AQP3, ARPC1B, ATP5MC3, CALD1, CD74, CHORDC1, COL6A1, CRISPLD2, CSNK2B, CSTB, DBI, DDR2, DENND5A, DMXL2, EMP3, GAB2, GNG5, HIF1A, HMOX1, HSPB1, ITSN1, LRRC75A, MCTP1, NDUFA13, NUDC, P4HA1, POMP, PRKG1, PTPRS, RGL1, RHOA, SLCO3A1, SNX3, TPM2, TPST1, WDFY3, YBX1
Column: 41467_2025_68060_MOESM1_ESM.pdf-11-MARCKSL1

Genes (39): BCL2A1, BNC2, BRI3, C1orf56, CD63, CD81, CD99, CEBPD, CLIC1, CLIC4, COL14A1, CPD, CTSW, DCLK1, FABP5, FBXL7, FCGRT, FKBP1A, FNDC3B, GLUL, GRAP2, H1-10, HNRNPH1, IFITM3, IL1B, KIF13B, MCTP2, NFE2L3, NPC2, PLXDC2, PTPRJ, RAN, RBPMS, SLC25A3, SLIT3, SPI1, SSBP2, TNXB, VAMP8
Column: 41467_2025_68060_MOESM1_ESM.pdf-12-GMDS

Genes (41): ABR, ARHGAP26, CACYBP, CD14, CELF2, CFH, DDIT3, DECR1, DMD, DST, FAM168A, FBLN1, FRMD4B, GABARAP, H2AZ1, HIP1, HLA-DQA1, HMGB1, HMGB2, HMGN2, LAG3, LGMN, MS4A6A, MYL6, NEGR1, PCDH7, PCOLCE, PHLDA2, PID1, PKM, PLTP, PRDX1, PRPSAP2, RAPGEF5, RARRES2, RBM47, SH3BGRL3, SPON2, SVIL, TXN, ZFAND2A
Column: 41467_2025_68060_MOESM1_ESM.pdf-13-CTSK

Genes (41): C1QA, CD7, CFD, CHLSN, COL6A2, EBF1, FCER1G, GAS7, GSTP1, GZMH, H4C3, HSPD1, HSPE1, IGFBP6, ITGA1, LAMA2, LGALS3, LYZ, NAV3, NFIA, OGN, PI16, PLAC9, PSME2, S100A11, SELENOP, SEMA3C, SERF2, SERPINF1, SLC25A5, SLIT2, SORBS1, SOX5, SPARC, TPI1, TPM1, TUBB, TYMP, TYROBP, VCAN, VIM
Column: 41467_2025_68060_MOESM1_ESM.pdf-14-MAML3

Genes (42): ABI3BP, ACTB, ACTG1, ADH1B, AIF1, CCDC80, CCL2, CCL3, CLU, COL1A2, COL3A1, COXFA4L3, CST3, CXCL8, DCN, EFEMP1, EXT1, FKBP5, FTL, GZMA, HLA-DRB1, IGFBP7, ITGAE, LCN2, LPP, LRMDA, LRRC23, LUM, MYO1E, NKG7, PBX1, PFN1, S100A10, S100A4, S100A6, S100A8, SLC8A1, SLPI, SOD3, STMN1, TUBA1B, ZFPM2
Column: 41467_2025_68060_MOESM1_ESM.pdf-15-C1R

Genes (8): COL1A1, GAPDH, GZMB, HBA2, HBB, LGALS1, MGP, TIMP1
Column: 41467_2025_68060_MOESM1_ESM.pdf-16-FTH1

Genes (39): ADIRF, AGR2, CCSER1, CD9, CFD, CLDN4, CSTB, DCN, DHRS2, ELF3, FABP4, GPX2, HPGD, ID1, KRT13, KRT17, KRT18, KRT19, KRT7, KRT8, LCN2, MECOM, MGP, MGST1, NAALADL2, PARD3, PHLDA2, PIGR, PLA2G2A, PPARG, PSCA, S100A2, S100A6, S100P, SFRP2, SNCG, SPINK1, TACSTD2, WFDC2
Column: 41467_2025_68060_MOESM1_ESM.pdf-17-Gene

Genes (41): ABI3BP, AQP3, ATF3, C3, CCDC80, CLU, COL1A1, COL1A2, CXCL14, CYB5A, DST, DSTN, FABP5, FBLN1, FXYD3, GDF15, GPRC5A, GSN, HSPB1, IGFBP5, IGFBP7, KAZN, KIAA1217, LUM, MAGI1, MAPK10, MYO1E, NEDD4L, OLFM4, PBX1, PTGR1, PTPRM, RARRES1, RBPMS, RND3, S100A11, SDK1, SEMA3C, SLIT3, SLPI, UPK1A
Column: 41467_2025_68060_MOESM1_ESM.pdf-18-ACER2

Genes (40): ANXA2, ASS1, ATP1B1, ATP8B1, C1R, CALD1, CD63, CDC42EP5, CFH, CLDN7, COL14A1, COL3A1, EFNA5, EGR1, GRIP1, GSTP1, IGFBP4, IL1RAPL2, KLF5, LIMA1, LIMCH1, LMNA, LRRC23, MMP7, MYOF, PDE10A, PRKG1, PTK2, PTPRK, SFN, SMIM22, SPARCL1, SPINT2, THBS1, THRB, TIMP1, TJP1, TRIM31, UPK3A, UQCRQ
Column: 41467_2025_68060_MOESM1_ESM.pdf-19-LGALS3

Genes (41): ACOXL, AKR1C2, BCAS1, BEX3, C11orf96, C19orf33, CCN1, CDH1, COBLL1, COL6A2, CTNNA1, DLC1, EMP2, EPS8, ERRFI1, FAM3B, FBP1, FCGBP, FHL2, GAREM1, GLIS3, GPC6, HES1, IER3, INSR, LMO7, LSAMP, MYH14, NFIB, NHS, PARD3B, PERP, PLEKHA5, PPDPF, SCCPDH, SEMA5A, SFRP1, SNX31, TIMP3, TSPAN1, ZBTB7C
Column: 41467_2025_68060_MOESM1_ESM.pdf-20-MAST4

Genes (42): ALDH1A2, APOD, APP, ARHGAP32, ASPH, C1S, COL6A3, CRABP2, CXADR, CXCL17, CYP3A5, CYP4B1, DGKH, DOCK1, FARP1, FGF7, FRMD6, IDH1, ITGA6, LIPH, LRMDA, MACROD2, MCC, MFAP5, MGST2, NALF1, NAV3, NEGR1, NFIA, PDLIM1, PLAC9, PLPP1, PSD3, RIMS2, RTN4, SAMD12, SPATS2L, SQSTM1, TNFRSF21, TPM1, VCL, YAP1
Column: 41467_2025_68060_MOESM1_ESM.pdf-21-BAIAP2L1

Genes (41): ADGRF1, AHR, CDC42BPA, COL4A5, CPA6, CRIM1, CST3, ENAH, FAM168A, FAT1, FBN1, FOSB, GADD45B, IFITM3, IGFBP2, ITGB6, LAMA2, MAGI2, MTUS1, MYO6, NEBL, NPAS2, NTN4, PI16, PLCE1, ROBO1, SAMD4A, SDC1, SEMA4A, SERPINE1, SLIT2, SPAG16, TEAD1, THSD4, TMPRSS4, TTC28, UGDH, UPK1B, VSIG2, YBX3, ZFHX3
Column: 41467_2025_68060_MOESM1_ESM.pdf-22-EMP1

Genes (41): ARHGEF12, BNC2, COL6A1, CTTN, CYSTM1, DUOXA2, EGFR, EGLN3, EHF, EPB41L1, FOXQ1, FSTL1, FSTL4, HS3ST5, IFI27, JUP, KANK1, LARGE1, LHFPL6, LYPD6B, MAML3, MAP7, MARCKS, MMP2, NR4A1, PKM, PTGDS, PTPN13, PTPRG, RAB25, RHOB, SDC4, SERPINF1, SH3D19, SH3RF1, SPTSSB, TANC2, TMEM97, TSHZ2, TUBB4B, TXN
Column: 41467_2025_68060_MOESM1_ESM.pdf-23-TCEAL9

Genes (41): AKAP12, APOL1, CLIC4, CNN3, EFEMP1, ERBB4, EXOC6B, EXT1, FBXL7, FHIP1A, FOSL1, GFPT2, ID3, IGFBP6, KCND2, LY6D, MDK, MDM2, MEIS2, MPZL2, MUC1, MYO1D, OXR1, PATJ, PHLDB2, PLAT, PLCB1, RASAL2, RBFOX2, SCUBE2, SERINC2, SOD3, SORBS2, SPARC, SRGAP1, TFPI, TNFAIP2, TRIO, TXNDC17, UAP1, WWC1
Column: 41467_2025_68060_MOESM1_ESM.pdf-24-TSC22D1

Genes (41): AGAP1, AIG1, ANXA4, BICC1, CD59, CRISPLD2, DSP, FAM162A, FBLN2, FLNB, FNDC3B, FOS, GRHL2, H2AJ, ID4, IRF6, ITGB8, MEIS1, MYL9, MYO5B, NBEAL1, NLGN1, NNMT, PHLPP1, PPFIBP1, PPP1R9A, PRDX1, PRDX5, PTPRD, SASH1, SELENOP, SERPING1, SPTBN1, STARD13, STOX2, TBX3, TCEAL4, TCIM, TMC7, TNXB, ZFPM2
Column: 41467_2025_68060_MOESM1_ESM.pdf-25-AKR1C3

Genes (41): ABCC3, AOPEP, ARHGAP42, ARHGAP6, BAG1, BBLN, C1orf21, CADPS2, COL4A1, CTSD, DAPK1, DENND2C, DHRS3, DLG2, DUOX2, FHIT, FN1, FNBP1L, GATA3, HACD3, HSD17B2, IGF1, LAMA3, MAFF, NECTIN2, NHSL1, OGN, P4HA1, PCDH7, PCOLCE, PDE4D, PEAK1, PLEKHA7, PTPRS, RRBP1, SOX4, SRGAP3, TANC1, TINAGL1, TRIM2, ZNF704
Column: 41467_2025_68060_MOESM1_ESM.pdf-26-CAPS

Genes (40): A2M, ADGRB3, ADH1B, APLP2, BAG3, CEBPD, CLIC6, COL4A2, COMT, CTNND1, CTSK, DCLK1, GSTM3, ITGA2, KLF4, LGALS3BP, LPP, LTBP1, MACC1, MAL2, MAOA, MFAP4, PLPP3, PPP1R13B, PTPRF, S100A13, S100A16, SELENOW, SPRED2, TACC2, TCF7L2, TMEM51, TMTC2, TNFAIP6, TPM2, TPM4, TPST1, TUSC3, WWTR1, YWHAE
Column: 41467_2025_68060_MOESM1_ESM.pdf-27-PCBD1

Genes (42): ABTB2, BAIAP2, CAMK2N1, CAMSAP2, CCND1, CHKA, CHRNA7, DDR2, DSG2, EPAS1, ETS2, FRMPD4, GCLC, HDLBP, HEBP2, HES4, LAMB3, LAPTM4A, MAGI3, MARCKSL1, MCU, MID1, NCKAP1, NDRG1, NRXN3, PALLD, PCCA, PEBP1, PGCKA1, PRXL2A, RAB7A, RARRES2, SCARB2, SERTAD1, SPSB1, SRPX2, STEAP2, SYT8, TNFRSF10B, TOB1, TSPO, VAMP8
Column: 41467_2025_68060_MOESM1_ESM.pdf-28-RFX2

Genes (39): ANXA11, ARHGAP23, ASAP2, ATP5MC3, ATP9A, BTBD16, CACNA1C, CAV1, CD81, CTSH, DIP2C, DYNLL1, EBF1, EIF2B3, GIPC1, GNA14, HOMER1, HS3ST1, IGF1R, ITIH5, LDB2, LGMN, LRRC75A, MLPH, MYO10, NCOA7, PDLIM5, PLPP2, PLS3, RAB13, RALBP1, SDCBP2, SERPINB3, TMEM205, TPI1, UPK2, VEGFA, ZNF440, ZNF83
Column: 41467_2025_68060_MOESM1_ESM.pdf-29-ZSWIM4

Genes (39): ALDH1A3, ARL14, BICDL2, BTBD2, BZW2, CA12, CAMTA1, CD24, CD2AP, CDC14B, CDKN1A, CMYA5, EPHX1, FOXP2, FRY, HNMT, LHFPL2, LXN, MPPED2, NUPR1, OCLN, PCSK5, PDZRN3, PMP22, PPA1, RAB10, RAC1, RAI14, SH3PXD2A, SHANK2, SHROOM1, SOX5, TIMP2, TMEM54, TNFRSF12A, TUBA1C, UGGT2, WASL, ZFAND2A
Column: 41467_2025_68060_MOESM1_ESM.pdf-30-GNG12

Genes (40): AFDN, AKR1C1, ALAS1, APBB2, ARHGEF28, CARMIL1, CAST, CECR2, CHP1, COL5A2, FA2H, GPNMB, GPR15LG, HSBP1, IGFBP3, INTS6, ITPKC, KANSL1L, KTN1, LAMC1, LDAF1, LGR4, LPAR1, NDFIP2, NXN, PDE7B, PRKN, PTN, PTPN14, RAB11FIP1, RDH10, ROR2, SH3YL1, SLC14A1, SMARCA1, SNED1, SPATS2, TMEM45B, USP31, VGLL4
Column: 41467_2025_68060_MOESM1_ESM.pdf-31-ADAMTSL1

Genes (42): ANXA1, ARFGEF3, ARHGEF10L, CAPN8, CAVIN1, CDKN1C, CLDN1, CTDSPL, CXCL12, EEA1, EPB41L4A, EPCAM, EPN2, ITGAV, ITGB1, KIF13A, LAMB1, MGST3, OSMR, PACRG, PARD6B, PARVA, PCOLCE2, PKP4, PLS1, PPIC, QSOX1, RALGAPA2, RASEF, RHOBTB3, SBF2, SKP1, STK3, TENT5A, TMC1, TMEM40, TSPAN6, UBE2H, WEE1, WWOX, YWHAG, ZNF846
Column: 41467_2025_68060_MOESM1_ESM.pdf-32-CTBP2

Genes (41): ACOX1, ANO6, ATF7IP2, ATP2A2, BMPR2, COL12A1, DAB1, DNAJA4, EPB41L2, FGFR1, GTF2IRD1, HSD17B4, IER2, INPP1, ITGA3, KDM5B, KLHL29, LARP1B, MAP3K13, MARK1, NPC2, NR6A1, OSBPL1A, PGRMC1, PIEZO2, PPP1R15A, RAPH1, SCARA5, SEMA4B, SERPINH1, SIL1, SLC2A1, SORBS1, SPTAN1, STON2, THY1, TMEM117, TP63, UNC13B, USP54, WNT5A
Column: 41467_2025_68060_MOESM1_ESM.pdf-33-NCKAP5

Genes (39): ACTN4, ADAMTS1, ALDH1L1, ANKFN1, BACE2, CACNB2, CD151, CHLSN, CLMN, CLTA, COL4A4, CRTAC1, CYFIP1, ECHS1, EHD4, EPHA2, ESRP1, FERMT2, GOLM1, HDGFL3, HSPB8, JUN, KSR2, LEAP2, MAFB, MAP4K3, MIPOL1, MT-ND5, NECTIN1, OAS1, PPP1R13L, RASSF6, ROCK2, SLC44A4, SPINT1, SRI, ST14, TBC1D8, TMEM163
Column: 41467_2025_68060_MOESM1_ESM.pdf-34-MALL

Genes (37): ANXA10, ARID5A, CCDC88C, CCL15, CCR6, CD27, CD79B, CDC14A, CDC42BPB, DDX60L, ELF1, FCGR2A, GYPC, HLA-DPA1, HRH1, IQSEC1, ITSN1, MYL12A, NOP53, P2RY10, PARP15, PLAUR, POF1B, PRKCA, RPL10, RPL18A, RPL30, RPS3, STK10, TMEM71, TRAT1, TUBA4A, UQCR10, VAV3, VGLL3, WAS, ZFYVE9
Column: 41467_2025_68060_MOESM1_ESM.pdf-35-BCAT2

Genes (41): APBA2, ARPC1B, BIRC3, CASP8, CBLB, CCNH, CD226, CD8B, CYBA, DUSP2, ELMO1, EPC1, GBP5, GLIPR1, GPCPD1, GPR174, H1-3, HLA-DQA2, HLA-DRA, IL10RA, ITGAX, KMT2E, LCK, NLRC5, OSBPL8, PBX4, PFN1, PITPNC1, PLCL1, PLCL2, RASA3, RPL13, RPS12, RPS21, RPS25, SAMD3, SEMA4D, TBXAS1, TMEM131L, TNFAIP8, YPEL5
Column: 41467_2025_68060_MOESM1_ESM.pdf-36-HECA

Genes (41): AGTPBP1, ATM, BATF, CARD16, CKLF, CTSW, CYFIP2, FCMR, FCRL1, FOXO1, GIMAP4, GPR65, HCK, IFNG, IL12RB2, KAT6A, MALT1, MGAT4A, MX2, NCF2, NEDD9, PCNX1, PLAC8, PRF1, PSMB9, PTGER4, RASAL3, RILPL2, RPL17, RPL27, RPS15A, RPSA, RUBCNL, SERPINB9, SRSF7, TBC1D10C, TIGIT, TMC8, TNIK, VAV1, XCL2
Column: 41467_2025_68060_MOESM1_ESM.pdf-37-PIK3R1

Genes (41): BICDL1, BORCS5, C9orf72, CCND3, CCR7, CLEC2B, CRTAM, EML4, EMP3, FMNL1, HLA-DPB1, IL1B, ITGAE, ITGAL, JAML, JUND, LSP1, MBP, MT1F, NAMPT, PIK3CD, PIK3IP1, PIK3R5, PIP4K2A, PRKX, PTPRJ, RASGRP1, RNASET2, RPL38, RPS11, S100A4, SESN3, SH3KBP1, SLC2A3, SLC38A1, ST8SIA4, STAT5B, TGFB1, TXNIP, XPO6, ZNF831
Column: 41467_2025_68060_MOESM1_ESM.pdf-38-ARHGEF1

Genes (40): ARHGAP25, ATF7IP, ATP8A1, B2M, BIN2, CD8A, CYRIB, DOCK2, DOCK8, ETS1, HLA-F, ICAM3, ITGA4, ITGB2, KLF12, KLF2, LYST, MS4A1, MSN, MYO1F, NCF1, PDCD4, PLEK, PRKCH, RNF149, RPL21, RPL23A, RPLP2, RPS2, S100A9, SCML4, SH3BGRL3, SIPA1L1, SLFN12L, SP110, SSH2, TRAF3IP3, TTC39C, USP15, ZEB2
Column: 41467_2025_68060_MOESM1_ESM.pdf-39-CD44

Genes (40): AKNA, BCL2A1, CD6, CLEC2D, EMB, EVL, FNBP1, FXYD5, GIMAP7, GPRIN3, GRAP2, GZMM, HCLS1, HLA-B, HLA-C, HLA-E, IKZF3, KLRB1, LEPROTL1, LRRK2, LST1, NELL2, P2RY8, PDE7A, PREX1, PRKCQ, PYHIN1, RCSD1, RNF125, RPL13A, RPS16, RPS19, RPS20, SMCHD1, SP140, STK17A, TNFRSF1B, WIPF1, ZFP36L2, ZNF331
Column: 41467_2025_68060_MOESM1_ESM.pdf-40-RPL27A

Genes (40): ACAP1, ALOX5AP, APBB1IP, ARL4C, BCL11B, CD79A, CDC42SE2, CELF2, CHST11, COTL1, CREM, DOCK10, EVI2B, FKBP5, GPR183, GPSM3, GZMH, HLA-A, IL2RG, INPP5D, IQGAP2, ISG20, ITK, LCP1, LCP2, LIMD2, MBNL1, NIBAN1, NR3C1, PPP2R5C, RAC2, RESF1, RGS2, SARAF, SELL, SLA, SPOCK2, STK4, TAGAP, TMSB4X
Column: 41467_2025_68060_MOESM1_ESM.pdf-41-RUNX3

Genes (41): ADGRE5, ANKRD44, ARHGDIB, CAMK4, CCL4L2, CD247, CD3E, CD3G, CD53, CD7, CNOT6L, CORO1A, CST7, CXCL8, CYTIP, FYB1, FYN, GMFG, GNG2, GZMK, HCST, ICOS, IKZF1, IL7R, LAPTM5, PARP8, PPP1R16B, PRKCB, PTPN22, PTPRC, RGS1, RHOH, RIPOR2, RPS27, RPS29, SAMSN1, SKAP1, SMAP2, STAT4, STK17B, THEMIS
Column: 41467_2025_68060_MOESM1_ESM.pdf-42-PDE4B

Genes (24): AOAH, ARHGAP15, BTG1, CCL4, CCL5, CD2, CD37, CD3D, CD48, CD52, CD69, CXCR4, GZMA, GZMB, IFITM2, IL32, LTB, MNDA, NCOR2, NKG7, PDE3B, SRGN, TNFAIP3, TSC22D3
Column: 41467_2025_68060_MOESM1_ESM.pdf-43-SYTL3

Genes (11): GAPDH, TLR1, TLR10, TLR2, TLR3, TLR4, TLR5, TLR6, TLR7, TLR8, TLR9
Column: 41467_2025_68060_MOESM1_ESM.pdf-48-Gene

Genes (22): ACTB, ACTG1, CCL3, CCL4, CCL4L2, CD14, CTSK, CXCL8, IL1B, IL6, JUN, MYL6, PARD3, PIK3R1, PRKG1, RAC1, RHOA, TJP1, TLR3, TNF, TUBA1B, TUBA1C
Column: 41467_2025_68060_MOESM4_ESM.xlsx-Figure_4-Unnamed_2

Paper: PMC12868900
